Paper: PMC13677762
Gene lists read by software from the paper's tables and supplementary files (Rummagene). Names were converted to human gene symbols, whatever the organism studied; row order is not kept.

Column: v1.xml-Table_4-Target_gene
Genes (6): SOD1, GPX1, IL6, GAPDH, IL10, CAT
